Paper: PMC12729601
Gene lists read by software from the paper's tables and supplementary files (Rummagene). Names were converted to human gene symbols, whatever the organism studied; row order is not kept.

Column: animals-15-03530.nxml-Table_1-Gene_Name
Genes (21): VPS13A, SCN2A, MMEL1, HSPA12A, CST3, AMZ2, SPATA18, ACRBP, HMGCL, FAF1, PPIA, NDRG3, RPS18, SRRM5, ADA, ANXA5, PRDX4, KRT8, NT5C1B, CTSF, EIF5A2
